Paper: PMC12033142
Source: Rummagene, which extracts columns of genes from supplementary tables. Genes are given as human symbols even where the study used another organism, and not in the table's order.

Column: 12672_2025_2394_MOESM1_ESM.docx-1-Gene
Genes (8): ALCAM ALDH1A1 GAPDH MYC NANOG PROM1 SIGMAR1 SOX2
